Gene lists read by software from the paper's tables and supplementary files (Rummagene). Names were converted to human gene symbols, whatever the organism studied; row order is not kept.

Genes (92): ACSL3, ADAM28, ADAMTS1, ADRA2A, AKT1, ALDH1A1, AUH, B3GNT5, B4GALT2, BCR, C1QB, CACNA1H, CAV1, CAV2, CCL4, CDKN1B, CLEC7A, COL11A2, CSF1R, CSNK1A1, CST7, CTRB2, CTSB, DLG1, DOCK8, EDNRA, EDNRB, EPHB1, ETS2, FAM107A, FCER1G, FCGR1A, FGB, FSD2, GFAP, GHRL, GJA1, GPAM, GPLD1, GPR34, GPR83, GRN, GSTM3, GSTM5, HDAC1, HIF3A, HMMR, HSD17B11, IGFBP5, IP6K3, ITGB3, KLF13, KLF15, KLF9, KLK15, LAG3, LAIR1, LYST, MAOA, MAP2, MAPK4, MERTK, MFSD2A, MID1IP1, MYO10, NCAM1, NFIA, NOTCH3, NPR2, OPRM1, P4HA2, PAX6, PCDH9, PDK4, PIK3CD, PLD4, PRODH, PTN, PTPRCAP, RARG, RARRES1, S100A4, SLC35D1, SOX9, SYK, TERT, TFRC, THRSP, TNC, TUBB3, UGP2, VEGFC
Column: mmc2.xlsx-Sheet1-Table_S2_Potential_GR_and_MR_target_genes_identified_from_the_set_of_495_male_and_female_GRMREmx1-cre_common_gene_changes
Caption: Multimedia component 2

Genes (78): ACKR3, AKAP13, ALCAM, AMIGO2, ARG2, ARHGAP25, ARHGEF3, ARPC2, B4GALT4, BCL6, BMP1, BOK, CALB1, CARD6, CEBPD, CFAP100, CIDEA, CSF2RB, CYP3A5, DACH1, DDC, DGAT2, DGKG, DPY19L1, DRD5, DUSP4, ELMO2, FKBP5, FSHB, GAP43, GFOD1, GLP2R, HPCAL1, IL16, IL1R1, JUN, KIT, KRT5, LAMB3, LAP3, LEFTY1, LMO4, MTMR1, MYCN, NHLH1, NOS1, NRIP1, OLFML2B, OSBPL1A, PCSK2, PCSK5, PDLIM1, PENK, PKP2, PPL, PRKCA, PRKCB, PTGS2, RASD1, RGN, RHOB, RIPOR2, RNF128, SESN1, SMOC2, SMS, SNCA, SPATA13, SPSB1, SSBP3, ST3GAL1, STC1, STX1A, TDO2, TGFB2, TRAF4, ZNF189, ZNF467
Column: mmc1.xlsx-Sheet1-Table_S1_Potential_MR_target_genes_identified_from_the_set_of_450_male_and_female_MREmx1-cre_GRMREmx1-cre_common_gene_changes
Caption: Multimedia component 1

Paper: PMC10709088
